Paper: PMC8402884
Source: Rummagene, which extracts columns of genes from supplementary tables. Genes are given as human symbols even where the study used another organism, and not in the table's order.

Column: viruses-13-01623.nxml--mRNA_Name
Caption: After screening, we obtained 20 lncRNAs, which are listed with their target mRNAs in **Table 3**  The top 20 lncRNA–mRNA pairs related to apoptosisFOXO3RHOBMKP3TNFRSF18FOSENSGALG00000031518BMP4CRYAAENSGALG00000031427PAX2SLC40A1TNFAIP3HOXA5FASLGNR4A2
Genes (13): BMP4, CRYAA, DUSP6, FASLG, FOS, FOXO3, HOXA5, NR4A2, PAX2, RHOB, SLC40A1, TNFAIP3, TNFRSF18
